Paper: PMC8883171
Gene lists read by software from the paper's tables and supplementary files (Rummagene). Names were converted to human gene symbols, whatever the organism studied; row order is not kept.

Column: tvst-11-2-36.nxml--Dog
Caption: In total, 16 privately owned Labrador retrievers were examined (**Table 1**)  Demographics of the LR Dogs StudiedAF1AF2AF3AF4AF5AF6CA1CA2CA3CA4CA5WT1WT2WT3WT4WT5
Genes (10): AFDN, AFF1, CA1, CA2, CA3, CA4, CA5A, EFNA5, POU6F2, WT1
